Paper: PMC4382905
Gene lists read by software from the paper's tables and supplementary files (Rummagene). Names were converted to human gene symbols, whatever the organism studied; row order is not kept.

Column: btu783.nxml--Gene
Caption: multivariate MGAS P-values showed that while the top regions (P < 1.0 × 10−07; **Table 3**)  Top genes/regions identified by MGASCETPCRPPSRC1CELSR2GCKRG6PC2HNF1A-AS1HNF1A
Genes (7): PSRC1, CELSR2, CETP, HNF1A, G6PC2, GCKR, CRP
